Paper: PMC4942612
Source: Rummagene, which extracts columns of genes from supplementary tables. Genes are given as human symbols even where the study used another organism, and not in the table's order.

Column: srep29766-s6.xlsx-Suppl_Table_S6-Unnamed_9
Caption: Supplementary Table S6
Genes (1177): GRB2 EIF1B ZC3H4 UBE2L3 TBCA KHDRBS3 HNRNPAB PCDHGA9 ZC3H15 GSTP1 ZNF207 GRSF1 ZFP36 CTTN NSUN5 TFRC ZCCHC17 SNRNP40 SUCLG1 CCT3 HSPB1 DDX55 CANX ERAL1 NKRF MATR3 POP7 PPIB UTP3 DDX5 FNDC3A RBM26 SUGP2 CS CLTC SRSF6 CHD2 ILF3 F11R ACIN1 NOP2 SON RPS15 CMSS1 MRPL10 PTBP1 RBBP6 HSPA1A UTP18 AKAP17A RPS7 EMG1 PAIP1 DSP HDAC2 RBM12 GTPBP1 GGCT CSNK1E PCBP1 DNM1 LLPH TLN1 TSNAX GNL2 DKC1 ABCF1 ILF2 MRPL2 EIF4E2 RRP1B LARP4 RPS17 RSL24D1 ATXN2 YWHAE SAMSN1 PPP1R10 STAU2 TDRD3 NKAP MRPS23 NUCKS1 UBE2O G3BP2 DDX47 GNL3L XRCC5 DHX16 CDV3 APOBEC3F ARCN1 HDLBP LUC7L2 SRRT HTATSF1 RALY CFAP20 TCF20 HNRNPLL CHERP CCT4 ISG20L2 MYEF2 RSL1D1 HELZ RBFOX2 UBA1 PARN ZCCHC7 DCN RBM5 LSM2 MTREX NGRN RBM33 RPS5 SYF2 IFI16 KYAT3 KHDRBS1 DDX42 SF3B2 SNRPC DYNC2H1 RBM45 RPS3 ELAVL2 ZNF598 CPNE3 TUFM RAVER1 MRTO4 TRA2B CCAR1 RBMS1 RPS21 DDX24 BYSL RPL18A API5 PCBP2 RBM7 RBM47 EIF3A GAR1 CSTF3 WDR43 RACK1 YWHAG COL14A1 OASL FMR1 RBM4B ARL6IP4 HMGN2 ZNF385A CFL1 DDX18 NOP56 EIF3C DDX46 KRR1 RPS13 MEPCE TUT7 RPL15 MGST1 DUT RBM24 NAF1 RNF10 MRPL27 MRPL13 KRT18 PRKAR2A SRSF12 PURA EIF4ENIF1 MRPL11 MKRN1 SLC16A3 EPB41L2 NOL7 HNRNPK CAPRIN1 SRP68 SRPK1 MOV10 TRMT10C DIDO1 LAS1L DIAPH1 UBE2N SRPK2 TEFM WDR3 RP9 EIF4G2 PDIA4 NAP1L1 XRN2 LSM14B CCAR2 UBTF ZC3H10 CNOT4 PHF6 NCBP1 ALYREF G3BP1 DUS3L SRSF11 PAFAH1B3 NSUN2 SFPQ PRPF6 DDX50 PNPT1 RPF2 NOM1 RPL5 PPIF FAM120C NOP58 NPM3 RAVER2 RPL35A DDX17 RPUSD4 OTUD4 HNRNPA1 PSIP1 MRPL42 NUDT21 NOL6 FKBP3 GANAB SART3 ACAA2 FASTKD2 WDR6 UTP25 NSA2 SLC3A2 TRMT2A ANXA11 DHX57 MRPL9 ESF1 HSPD1 TSR1 HNRNPH2 CDK13 NFX1 CSE1L ISY1 DZIP3 PTCD1 S100A4 RRP8 RSRC2 FUBP1 EIF4A1 DDX1 SLBP PWP2 SRSF4 ERH MRPS35 SNRNP70 RPL4 ATP5F1A STAU1 KIF1C QKI CPEB4 CNOT1 FLNA FARSA FTSJ3 SRSF3 SRFBP1 FXR1 HSPA5 CFAP65 SORBS2 CPSF4 TRIM71 IPO4 PRKDC CSTF2 TRMT1L ALDOA IGF2BP2 RPS12 ARHGEF1 MYO18A PEG10 FAM50A FSAF1 CNN2 HNRNPC RPL36A ETF1 TCOF1 MRPS15 SARS2 DDX10 SERBP1 HMGB1 FAM133B U2AF1 RPL30 MSI2 SF3A3 FAM120A CYCS MTO1 POLR2B TOP2A CDC5L DDX21 UTP20 TRUB1 SUMO1 PABPC4 FADS2 UTP11 MTERF1 RBM22 MAGOH XIRP1 RBM39 SUPV3L1 DYNC1LI1 MRPL4 CDKN2A HABP4 CPSF7 RBM25 UBFD1 DDX54 EIF3E LSM3 FYTTD1 REPIN1 CASC3 ADARB1 FCF1 U2AF2 RBM15 CLK3 HEATR1 FIP1L1 SNRPD3 EIF5A FEN1 KTN1 YTHDC1 C2orf15 DDX31 CLNS1A RBPMS EIF3G NCBP3 NOC2L ZC3H11A RPL17 RTF1 PAWR DNTTIP2 MTDH RPSA HNRNPH1 TRIM25 RPL10A PSMD4 ALDH6A1 MRPL43 EZR EXOSC6 MRPL28 POLR2A NUFIP2 PES1 SURF6 UPF3B AGO3 RC3H1 APOBEC3C BAG4 SECISBP2 SCAMP2 DMGDH YTHDF2 ROCK2 RBM12B SELENOH APOB MFAP1 CRNKL1 EIF2AK2 ARF1 SRP19 PNN CIRBP SF3B4 NUDT16L1 LUC7L ZC3H8 PRR3 TMSB4X BCCIP SARNP CCDC137 XRCC6 YTHDF1 RPS16 SRP72 EIF5 CNOT9 DNAJC2 SNRPG DDX27 PHF5A NLRP11 CPEB2 ACTN4 C1orf35 HNRNPUL2 MRPS5 PRPF3 SPTBN5 MRPS12 CHTOP KRI1 HNRNPR MAGOHB CHD3 SNRPD1 MRPS18C RAN NOLC1 HSP90AB1 TBL2 PRKRA MEX3D BZW2 NAT10 NOL10 LARP1B C4BPA DDX19A TMEM214 CDK11A C1orf52 MRPL14 SF1 NONO RPF1 PNO1 RPS25 STRAP SEC23IP HMGB2 LARP1 DDX51 RPS27L SAFB2 RPL3 MSI1 POLRMT MBNL3 AKAP8 CACYBP NME1 LSM8 ACO1 RTCA UBC FUS ENO1 FASTKD3 CDC40 LDHA MRPL44 RPS26 EDF1 AKAP1 TECR MRM3 IDH1 RPS2 GOT2 PRDX3 RPS4X SLC25A11 ANKRD17 HNRNPA3 MRPL21 PPIE RPS19 UTP15 EIF4G3 GPATCH8 BUD13 KCTD12 NUP42 MRPL20 R3HDM2 BUD23 SART1 YBX3 MPHOSPH10 RBM42 PUM2 SUPT6H SRSF5 PNISR RPL29 RRP7A ZFR LSM4 FASN ATXN2L SLTM EBNA1BP2 MYO5A PPAN FAM32A FASTKD4 TRIM56 EXOSC9 ZFP36L2 RPL11 IFIT2 GSPT2 NXF1 DNAJC21 MARF1 GOLGB1 PLEC TACO1 SEC63 LARP4B BTF3 PABPN1 ZC3H7B EIF4A2 RPUSD3 FUBP3 RRP15 NAA15 MEX3C ZC3H14 CCDC124 GFM1 PRMT1 TIAL1 SPTAN1 S100A16 RPL7A GNL3 PPRC1 RNPS1 UBE2I AGO1 ZNFX1 VIRMA NTPCR ATP5F1C SRP54 HNRNPD SNRPA1 GLRX3 TOP3B CTNNA1 RBM34 UBAP2 ALDH18A1 BST2 UTP4 ZC3H18 TFB2M RPL13A MAZ OLA1 IREB2 ADARB2 SAFB MAP4 TXNDC5 REXO4 RPL23 RTCB HNRNPM TNRC6B PCBP3 ELAPOR1 GRN GPATCH4 ZCCHC8 NSRP1 RTN4 TBL3 TRMT6 UNK KMT2C GTF2E2 COA6 SPEN CPEB3 CSTF1 EDC4 CPSF6 SREK1 RPL14 IBA57 RPL27 ASCC3 EIF4E SPATS2 YARS2 PUS1 ELAVL1 EIF1 RAMAC RPL19 NOA1 SRSF9 FDPS ZNF106 MAPRE1 RPS11 PPIL4 CHLSN U2SURP HDGF MTPAP THRAP3 SUMO2 TPR SF3B1 TOP1 CEBPZ MRPL54 CALR HSPE1 EPS8L3 USP10 C11orf68 BICC1 CISD2 RPGR RPL24 HNRNPCL1 BCLAF1 PRPF40A IGF2BP3 RPL27A HSPA1B PSPC1 CCDC9B GRWD1 APEH TRUB2 CELF2 RBM10 TSFM PRP4K AGO2 SNU13 ZRANB2 NAP1L4 NOP16 HMGN5 PSMB1 LRRC47 MCAT RPN1 RPS10 RPP25L MRPS7 SCG3 DCAF13 PFN1 RPS19BP1 PUM3 URB2 PABPC1L AFP ESRP2 ASS1 YBX1 DIMT1 RC3H2 PRPF8 RBMXL1 MCRIP2 NUCLEOLIN MAK16 NOC4L RBM14 PPHLN1 PRPF38A TNPO1 APEX1 TENT4B SNIP1 MYBBP1A RARS2 TRIP6 SUB1 DCD SARS1 PELP1 SSB CSDE1 HEATR6 ANKHD1 EIF3H DDX23 SNRPB ZNF638 STX7 PDCD11 DHCR7 RPL28 LRP1 DHX15 MRPS24 MRPL32 DDX6 PAICS RPL21 PRPF31 DHX30 ZCRB1 DEK TRMT10A CAST SMNDC1 YTHDF3 XRN1 DARS2 TXN SNRPD2 DHX8 EFTUD2 DHX9 RBM6 SBDS RPP25 DAZAP1 HNRNPL MEX3B GTPBP4 YLPM1 POLDIP3 RPL26 SAMD4A PABPC4L MRPS30 RBMX RPL18 RRBP1 PPP1CC FXR2 MRPL22 HNRNPDL NOSIP NCBP2 RBMS3 GIGYF2 FLNB TENT5A BRIX1 SRP14 MTIF2 PPIG NOVA1 MBNL1 NUSAP1 HSPA8 PGRMC1 GSPT1 RRP9 RPUSD2 SPTBN1 SNRNP200 USP36 ANXA2 NCOA5 MTCL1 RPL32 WDR36 KPNA2 SNW1 HLTF H1-3 HELZ2 PTRH1 FRG1 PUS7 IPO5 NELFE RPS24 PARP12 HNRNPF SECISBP2L NGDN NOP53 LSM14A TRA2A TFAM SF3A2 RPL10 USO1 TPT1 CCDC86 LRPPRC SUPT16H IMMT ZFP36L1 NIFK TES RBM28 TUT4 GTPBP10 PDIA3 MRPS31 SYNE1 UTP23 GCN1 MYH9 YARS1 MECP2 TRIM28 FNDC3B DHX29 PC MRPL3 RPL36 SSBP1 PRDX1 DDX43 SCAF11 PTBP2 POP1 SUGP1 RRP12 PSMC1 PUF60 RPL6 IGF2BP1 KPNB1 MTHFSD PTCD3 CORO1A H1-10 RPS20 DLD PIN4 SAMD4B CKAP4 VIL1 RPL7L1 AQR ANP32A SSR1 MKI67 SPATS2L PEBP1 PTBP3 MRPS11 RPL37A LMF2 ZFC3H1 MRPL39 C12orf43 RBM38 HNRNPA0 DDX56 EBP RIMS1 RPS15A RPS23 STIP1 SCAF8 VCP DHX34 NOC3L DROSHA DYNC1H1 ALG13 RPL23A SNRPA POU5F1 ZCCHC24 MANF FBL CRKL CAVIN1 AARS1 NQO1 DHX38 SMG1 MRPL40 ZC3H13 PARP1 THUMPD1 AHNAK TPD52L2 SEC61B NVL PKM NOL8 LRRC59 RPL35 MDH2 LUC7L3 NARS1 P4HB LSM1 RPS6 HSPA9 MRPS28 HOXB6 PTCD2 RPS27A RPS9 IFIT5 HERC5 HNRNPU UCHL5 RBM4 SAP18 GDI2 SCAF4 LIN28B NOVA2 APOBEC3B RPL17-C18orf32 HSP90AA1 NMD3 BMS1 H1-5 H1-0 GOLGA4 MRPS10 LARP7 ZC3HAV1 PYM1 PTDSS1 ZC3H7A YTHDC2 TAGLN2 RRP1 YBX2 CSRP1 CWC15 TMA16 FKBP4 JUN MAP3K20 RPL7 TRAP1 CCDC59 MRPL15 RALYL ZMAT3 RPS14 DARS1 RIDA SLIRP PUM1 DHX36 RRP36 ZYX DAP3 PA2G4 UBAP2L EIF1AX MRPL37 FASTKD1 RPP30 RDX GTF2F1 HUWE1 ALKBH5 SRRM1 MRPS14 CHCHD1 TASOR LYAR AKAP8L MARK2 SRPRA EIF4H PURG METTL16 EIF2S1 TSLIG3A LBR SNTB2 TMPO C14orf93 CAND1 UTP14A PCBP4 RPS28 EIF3B TARDBP HNRNPUL1 FN1 TNS1 PABPC1 SDAD1 NHP2 DDX41 PTPN1 LGALS3 PATL1 DDX39A SYNCRIP TRMT1 EIF3L EIF4B UPF1 ADD1 NPM1 HARS2 MEX3A RPS3A PDAP1 RADX SRSF1 HADHB MRPL41 NDUFV3 SEC61A1 NOP9 SF3A1 ADK WBP11 DDX60L CCT6A PKN2 CSTF2T ERI3 ZNF346 NIP7 SMC1A POLR1G H1-4 SSRP1 EXOSC10 WDR75 PHF10 CCDC9 KHSRP RBM19 ATP2A2 CALD1 RPRD2 SRRM2 EXOSC2 NOL11 EIF2S2 RPL22 HNRNPH3 DDX49 EIF3D ZNF579 PURB NMT1 R3HDM1 XPO5 RCC2 SRSF7 SRSF10 STRBP DDX28 BZW1 SUPT5H CNN3 NOP14 RBMS2 RPS27 EIF3J PRPF38B RBMX2 ZNF326 HSP90B1 FLYWCH2 GEMIN5 EEF2 RPL12 PATZ1 RRS1 LGALS1 SLC25A5 EWSR1 ATP1A1 RPL8 ANXA7 MBNL2 TFB1M CDC42EP4 TWF2 ZNF768 TRNAU1AP RPLP0 RBM3 FSCN1 TMED10 CELF1 IMP3 FAU CNBP MACF1 HSD17B10 CSTB TCERG1 PHF3 ADAR EIF4G1 RTRAF PPIA FASTKD5 CACTIN URB1 DHX33 EIF2D TCP1 EIF4A3 SND1 ELAC2 ZNF622 DUSP11 PCSK9 SF3B6 MRPS26 DUSP9 PEF1 RBM27 ATP5F1B STXBP1 EEF1A1 TNRC6A DDX3X A1CF PRRC2C FARSB METAP2 DBR1 ZCCHC9 CCDC47 HNRNPA2B1 TIA1 WDR33 ABT1 TSLIG3B SERPINH1 FBRSL1 RPS8 MKRN2 EIF5B SPOUT1 MRPL1 KNOP1 LTA4H YWHAZ RPL31 LSM6 RPL13
